Source: Rummagene, which extracts columns of genes from supplementary tables. Genes are given as human symbols even where the study used another organism, and not in the table's order.

Genes (11): MAPK1 EGFR STAT3 TNF TP53 AKT1 JUN IL6 ESR1 SRC MAPK3
Column: ECAM2021-7144529.nxml--Core_target
Caption: eleven target proteins, and the molecular docking scores of the compounds are summarized in **Table 3**  Molecular docking scores of compounds17-Beta-estradiolAKT1IL6MAPK3TP53EGFRESR1SRCSTAT3TNFMAPK1JUN

Paper: PMC8523247
